Paper: PMC12875854
Gene lists read by software from the paper's tables and supplementary files (Rummagene). Names were converted to human gene symbols, whatever the organism studied; row order is not kept.

Column: WJO2-12-1.nxml-Table_1-Site_of_lesion
Genes (16): TMEM126A, PJVK, ROR1, WFS1, FXN, SLC52A3, DIAPH1, ATP1A3, TWNK, NEFL, CACNA1D, CABP2, AIFM1, DIAPH3, NARS2, CRLS1
